Paper: PMC4893251
Gene lists read by software from the paper's tables and supplementary files (Rummagene). Names were converted to human gene symbols, whatever the organism studied; row order is not kept.

Column: 13048_2016_Article_242.nxml--Gene_Symbol
Caption: The amount of 8.1 μg DNA was extracted from **2**  Variants outside of hotspot locations of 50 cancer genesPIK3CAFGFR3PDGFRAKDRFBXW7APCCSF1REGFRFLT3TP53STK11GNAS
Genes (12): FLT3, PIK3CA, FGFR3, PDGFRA, FBXW7, STK11, TP53, KDR, GNAS, EGFR, APC, CSF1R
